Gene lists read by software from the paper's tables and supplementary files (Rummagene). Names were converted to human gene symbols, whatever the organism studied; row order is not kept.

Genes (8): DUSP22, NPHP3, POU2F1, HEXD, MAN2A2, GNB4, BCAS1, PPP1R16B
Column: main.nxml--Symbol
Caption: relevant genes, we examined module M15 for genes with no known function in oligodendrocytes (**Table 1**)  Differentially Expressed Genes in Module M15Log2 FCBCAS1PPP1R16BGNB4HEXDCMAN2A2POU2F1DUSP22NPHP3

Paper: PMC5550273
